Paper: PMC6752631
Gene lists read by software from the paper's tables and supplementary files (Rummagene). Names were converted to human gene symbols, whatever the organism studied; row order is not kept.

Column: DataSheet_2.xlsx-Healthy_volunteers-Identifier
Caption: schizophrenia and 15 healthy, nonpsychotic volunteers were recruited for participation in this study (see **Supplementary Datasheet 2**)  Click here for additional data file
Genes (10): C12orf57, C2, C3, C4A, C5, C6, C7, C9, PLAC8, SUPT20H

Column: DataSheet_3.xlsx-aripiprazole-individual
Caption: profound difficulty with the 3-back version (see Figure 2 , Table 3 , and **Supplementary Datasheet 3**)  Click here for additional data file
Genes (15): CA1, CA10, CA11, CA12, CA13, CA14, CA2, CA3, CA4, CA5A, CA6, CA7, CA8, CA9, PAGR1
